Paper: PMC5098112 (part 2 of 2)
Gene lists read by software from the paper's tables and supplementary files (Rummagene). Names were converted to human gene symbols, whatever the organism studied; row order is not kept.

Column: Table5.xlsx-Nodes-Id; Table5.xlsx-Nodes-Label
Caption: network pertaining to rabies pathogenesis. The full signaling network is presented in Supplementary Table **5**  Properties of RISN nodes and list of all edges  Click here for additional data file
Genes (1853): ABI2, ABL1, ABL2, ACAA1, ACADL, ACADM, ACKR3, ACOX1, ACOX2, ACOX3, ACSBG1, ACSBG2, ACSL1, ACSL3, ACSL4, ACSL5, ACSL6, ACTB, ACTG1, ACTN1, ACTN2, ACTN3, ACTN4, ACVR1, ACVR1B, ACVR2A, ACVR2B, ADAM17, ADCY1, ADCY2, ADCY3, ADCY4, ADCY5, ADCY6, ADCY7, ADCY8, ADCY9, ADCYAP1R1, ADIPOQ, ADORA1, ADORA2A, ADORA2B, ADORA3, ADRA1A, ADRA1B, ADRA1D, ADRA2A, ADRA2B, ADRA2C, ADRB1, ADRB2, ADRB3, AFDN, AFP, AGTR1, AJUBA, AKT1, AKT2, AKT3, AMH, AMHR2, AMOT, ANAPC1, ANAPC10, ANAPC11, ANAPC13, ANAPC2, ANAPC4, ANAPC5, ANAPC7, ANGPT1, ANGPT2, ANGPT4, ANGPTL4, AOX1, APAF1, APBB1IP, APC, APC2, APH1A, APH1B, APOA1, APOA2, APOA5, APOC3, APPL1, AQP7, AR, ARAF, ARAP3, AREG, ARF6, ARHGAP35, ARHGEF1, ARHGEF12, ARHGEF4, ARHGEF6, ARHGEF7, ARNT, ARNT2, ARPC1A, ARPC1B, ARPC2, ARPC3, ARPC4, ARPC5, ARPC5L, ARRB1, ARRB2, ATF2, ATF4, ATF6B, ATM, ATP1A1, ATP1A2, ATP1A3, ATP1A4, ATP1B1, ATP1B2, ATP1B3, ATP1B4, ATP2A1, ATP2A2, ATP2A3, ATP2B1, ATP2B2, ATP2B3, ATP2B4, ATP6AP1, ATP6V0A1, ATP6V0A2, ATP6V0A4, ATP6V0B, ATP6V0C, ATP6V0D1, ATP6V0D2, ATP6V1H, ATR, AVPR1A, AVPR1B, AXIN1, AXIN2, BAD, BAG4, BAIAP2, BAMBI, BAX, BBC3, BCAR1, BCL10, BCL2, BCL2L1, BCL2L11, BCR, BDKRB1, BDKRB2, BDNF, BHLHE40, BHLHE41, BID, BIRC2, BIRC3, BIRC5, BIRC7, BMAL1, BMP2, BMP4, BMP5, BMP6, BMP7, BMP8A, BMP8B, BMPR1A, BMPR1B, BMPR2, BORCS8-MEF2B, BRAF, BRAP, BRK1, BTC, BTRC, BUB1, BUB1B, BUB3, C1QA, C1QB, C1QBP, C1QC, C1R, C1S, C2, C3, C4A, C4B, C4BPA, C4BPB, C5, C8orf44-SGK3, CACNA1A, CACNA1B, CACNA1C, CACNA1D, CACNA1E, CACNA1F, CACNA1G, CACNA1H, CACNA1I, CACNA1S, CACNA2D1, CACNA2D2, CACNA2D3, CACNA2D4, CACNB1, CACNB2, CACNB3, CACNB4, CACNG1, CACNG2, CACNG3, CACNG4, CACNG5, CACNG6, CACNG7, CACNG8, CALM1, CALM2, CALM3, CALML3, CALML5, CALML6, CAMK2A, CAMK2B, CAMK2D, CAMK2G, CAMK4, CAMP, CARD11, CARD9, CASP1, CASP10, CASP12, CASP3, CASP7, CASP8, CASP9, CBL, CBLB, CBLC, CCDC6, CCKAR, CCKBR, CCL1, CCL11, CCL13, CCL14, CCL15, CCL16, CCL17, CCL18, CCL19, CCL2, CCL20, CCL21, CCL22, CCL23, CCL24, CCL25, CCL26, CCL27, CCL28, CCL3, CCL3L1, CCL3L3, CCL4, CCL4L1, CCL4L2, CCL5, CCL7, CCL8, CCN2, CCNA1, CCNA2, CCNB1, CCNB2, CCNB3, CCND1, CCND2, CCND3, CCNE1, CCNE2, CCNH, CCR1, CCR10, CCR2, CCR3, CCR4, CCR5, CCR6, CCR7, CCR8, CCR9, CD14, CD19, CD209, CD247, CD28, CD36, CD38, CD3E, CD4, CD40, CD40LG, CD74, CD8A, CD8B, CDC14A, CDC14B, CDC16, CDC20, CDC23, CDC25A, CDC25B, CDC25C, CDC26, CDC27, CDC37, CDC42, CDC45, CDC6, CDC7, CDH1, CDK1, CDK2, CDK4, CDK6, CDK7, CDKN1A, CDKN1B, CDKN1C, CDKN2A, CDKN2B, CDKN2C, CDKN2D, CEBPA, CEBPB, CEBPG, CER1, CFL1, CFL2, CFLAR, CFTR, CGA, CHAD, CHD8, CHEK1, CHEK2, CHRM1, CHRM2, CHRM3, CHRM4, CHRM5, CHUK, CIITA, CIRSR, CISH, CKS1B, CKS2, CLCF1, CLEC4E, CLEC4M, CLEC7A, CLOCK, CNR1, CNTF, CNTFR, COL11A1, COL11A2, COL1A1, COL1A2, COL24A1, COL27A1, COL2A1, COL3A1, COL4A1, COL4A2, COL4A3, COL4A4, COL4A5, COL4A6, COL5A1, COL5A2, COL5A3, COL6A1, COL6A2, COL6A3, COL6A5, COL6A6, COMP, CPT1A, CPT1B, CPT1C, CPT2, CR1, CR2, CREB1, CREB3, CREB3L1, CREB3L2, CREB3L3, CREB3L4, CREB5, CREBBP, CRK, CRKL, CRLF2, CRTC2, CRY1, CRY2, CSF1, CSF1R, CSF2, CSF2RA, CSF2RB, CSF3, CSF3R, CSH1, CSH2, CSNK1A1, CSNK1A1L, CSNK1D, CSNK1E, CSNK1G1, CSNK1G2, CSNK1G3, CSNK2A1, CSNK2A2, CSNK2B, CTBP1, CTBP2, CTF1, CTLA4, CTNNA1, CTNNA2, CTNNA3, CTNNB1, CTNNBIP1, CTNND1, CTSD, CTSG, CTSS, CUL1, CUL2, CX3CL1, CX3CR1, CXCL1, CXCL10, CXCL11, CXCL12, CXCL13, CXCL14, CXCL16, CXCL2, CXCL3, CXCL5, CXCL6, CXCL8, CXCL9, CXCR1, CXCR2, CXCR3, CXCR4, CXCR5, CXCR6, CXXC4, CYBA, CYCS, CYFIP1, CYFIP2, CYP27A1, CYP27B1, CYP7A1, CYP8B1, CYSLTR1, CYSLTR2, DAAM1, DAAM2, DAPK1, DAPK2, DAPK3, DAXX, DBF4, DBI, DCC, DDIT3, DDIT4, DDX3X, DHH, DIAPH1, DIAPH2, DIAPH3, DKK1, DKK2, DKK4, DLG1, DLG2, DLG3, DLG4, DLL1, DLL3, DLL4, DNAJB1, DNAJC3, DNM1L, DOCK1, DOCK2, DOCK4, DRD1, DRD2, DRD5, DTX1, DTX2, DTX3, DTX3L, DTX4, DUSP1, DUSP10, DUSP16, DUSP2, DUSP3, DUSP4, DUSP5, DUSP6, DUSP7, DUSP8, DUSP9, DVL1, DVL2, DVL3, E2F1, E2F2, E2F3, E2F4, E2F5, ECSIT, EDNRA, EDNRB, EEA1, EFNA1, EFNA2, EFNA3, EFNA4, EFNA5, EGF, EGFR, EGLN1, EGLN2, EGLN3, EGR2, EGR3, EHHADH, EIF2AK1, EIF2AK2, EIF2AK3, EIF2AK4, EIF2S1, EIF4B, EIF4E, EIF4E1B, EIF4E2, EIF4EBP1, ELK1, ELK4, ELMO1, ELOB, ELOC, ENAH, EP300, EPAS1, EPHA2, EPO, EPOR, ERBB2, ERBB3, ERBB4, EREG, ESPL1, ESR1, ETS1, ETS2, EXOC2, EZR, F2, F2R, F2RL1, F2RL2, F2RL3, FABP1, FABP3, FABP4, FADD, FADS2, FARP2, FAS, FASLG, FBXL3, FBXW11, FCER1A, FCER1G, FCER2, FCGR1A, FCGR2A, FCGR2C, FCGR3A, FCGR3B, FDPS, FFAR2, FGD1, FGD3, FGF1, FGF10, FGF11, FGF12, FGF13, FGF14, FGF16, FGF17, FGF18, FGF19, FGF2, FGF20, FGF21, FGF22, FGF23, FGF3, FGF4, FGF5, FGF6, FGF7, FGF8, FGF9, FGFR1, FGFR2, FGFR3, FGFR4, FGR, FHL1, FLNA, FLNB, FLNC, FLT1, FLT3, FLT3LG, FLT4, FN1, FOS, FOSL1, FOXO1, FOXO3, FOXO4, FOXP3, FPR1, FRAT1, FRAT2, FRMD1, FRMD6, FSHB, FSHR, FXYD1, FXYD2, FYB1, FYN, FZD1, FZD10, FZD2, FZD3, FZD4, FZD5, FZD6, FZD7, FZD8, FZD9, FZR1, G6PC1, G6PC2, G6PC3, GAB1, GAB2, GABBR1, GABBR2, GADD45A, GADD45B, GADD45G, GAS1, GATA3, GATA4, GDF5, GDF6, GDF7, GFAP, GH1, GH2, GHR, GHRL, GHSR, GIPR, GIT1, GK, GK2, GLI1, GLI2, GLI3, GLP1R, GNA11, GNA12, GNA13, GNA14, GNA15, GNAI1, GNAI2, GNAI3, GNAL, GNAO1, GNAQ, GNAS, GNB1, GNB2, GNB3, GNB4, GNB5, GNG10, GNG11, GNG12, GNG13, GNG2, GNG3, GNG4, GNG5, GNG7, GNG8, GNGT1, GNGT2, GPR119, GRAP2, GRB2, GRIA1, GRIA2, GRIA3, GRIA4, GRIN1, GRIN2A, GRIN2B, GRIN2C, GRIN2D, GRIN3A, GRIN3B, GRK1, GRK2, GRK3, GRK4, GRK5, GRK6, GRK7, GRM1, GRM5, GRPR, GSK3A, GSK3B, GSN, GTF2I, GTF2IRD1, GYS1, GYS2, GZMA, HBEGF, HCAR1, HCAR2, HCAR3, HCFC1, HCFC2, HCK, HDAC1, HDAC2, HDAC3, HES1, HES5, HGF, HHIP, HIF1A, HLA-DMA, HLA-DMB, HLA-DOA, HLA-DOB, HLA-DPA1, HLA-DPB1, HLA-DQA1, HLA-DQA2, HLA-DQB1, HLA-DRA, HLA-DRB1, HLA-DRB3, HLA-DRB4, HLA-DRB5, HMGCS2, HRAS, HRH1, HRH2, HSP90AA1, HSP90AB1, HSP90B1, HSPA1A, HSPA1B, HSPA1L, HSPA2, HSPA6, HSPA8, HSPA9, HSPB1, HSPD1, HTR1A, HTR1B, HTR1D, HTR1E, HTR1F, HTR2A, HTR2B, HTR2C, HTR4, HTR5A, HTR6, HTR7, IBSP, ICOS, ID1, ID2, IFIH1, IFNA1, IFNA10, IFNA13, IFNA14, IFNA16, IFNA17, IFNA2, IFNA21, IFNA4, IFNA5, IFNA6, IFNA7, IFNA8, IFNAR1, IFNAR2, IFNB1, IFNE, IFNG, IFNGR1, IFNGR2, IFNK, IFNL1, IFNL2, IFNL3, IFNLR1, IFNW1, IGF1, IGF1R, IHH, IKBKB, IKBKE, IKBKG, IL10, IL10RA, IL10RB, IL11, IL11RA, IL12A, IL12B, IL12RB1, IL12RB2, IL13, IL13RA1, IL13RA2, IL15, IL15RA, IL17A, IL17D, IL17F, IL17RA, IL18, IL18R1, IL18RAP, IL19, IL1A, IL1B, IL1R1, IL1R2, IL1RAP, IL2, IL20, IL20RA, IL20RB, IL21, IL21R, IL22, IL22RA1, IL22RA2, IL23A, IL23R, IL24, IL27RA, IL2RA, IL2RB, IL2RG, IL3, IL33, IL3RA, IL4, IL4R, IL5, IL5RA, IL6, IL6R, IL6ST, IL7, IL7R, IL9, IL9R, ILK, INHBA, INHBB, INHBC, INHBE, INS, INSR, INSRR, IQGAP1, IQGAP2, IQGAP3, IRAG1, IRAK1, IRAK2, IRAK4, IRF1, IRF3, IRF7, IRF8, IRF9, IRS1, IRS2, IRS4, ITCH, ITGA1, ITGA10, ITGA11, ITGA2, ITGA2B, ITGA3, ITGA4, ITGA5, ITGA6, ITGA7, ITGA8, ITGA9, ITGAD, ITGAE, ITGAL, ITGAM, ITGAV, ITGAX, ITGB1, ITGB2, ITGB3, ITGB4, ITGB5, ITGB6, ITGB7, ITGB8, ITK, ITPR1, ITPR2, ITPR3, JAG1, JAG2, JAK1, JAK2, JAK3, JMJD7-PLA2G4B, JUN, JUND, JUP, KAT2A, KAT2B, KCNJ8, KCNMA1, KCNMB1, KCNMB2, KCNMB3, KCNMB4, KCNU1, KDR, KIT, KITLG, KLK3, KRAS, KRIT1, KSR1, KSR2, LAMA1, LAMA2, LAMA3, LAMA4, LAMA5, LAMB1, LAMB2, LAMB3, LAMB4, LAMC1, LAMC2, LAMC3, LAMP1, LAMP2, LAMTOR3, LAMTOR5, LAT, LATS1, LATS2, LCK, LCP2, LEF1, LEP, LEPR, LFNG, LHB, LHCGR, LIF, LIFR, LIMD1, LIMK1, LIMK2, LLGL1, LLGL2, LPAR1, LPAR2, LPAR3, LPAR4, LPAR5, LPAR6, LPL, LRP2, LRP5, LRP6, LSP1, LTA, LTB, LTB4R2, LTBR, LYN, MAD1L1, MAD2L1, MAD2L2, MAF, MAGI1, MAGI2, MAGI3, MALT1, MAML1, MAML2, MAML3, MAP2K1, MAP2K2, MAP2K3, MAP2K4, MAP2K5, MAP2K6, MAP2K7, MAP3K1, MAP3K11, MAP3K12, MAP3K13, MAP3K14, MAP3K2, MAP3K20, MAP3K3, MAP3K4, MAP3K5, MAP3K6, MAP3K7, MAP3K8, MAP4K1, MAP4K2, MAP4K3, MAP4K4, MAPK1, MAPK10, MAPK11, MAPK12, MAPK13, MAPK14, MAPK3, MAPK7, MAPK8, MAPK8IP1, MAPK8IP2, MAPK8IP3, MAPK9, MAPKAPK2, MAPKAPK3, MAPKAPK5, MAPT, MAVS, MAX, MC2R, MCL1, MCM2, MCM3, MCM4, MCM5, MCM6, MCM7, MDM2, ME1, MECOM, MED1, MED12, MED12L, MED13, MED13L, MED14, MED16, MED17, MED24, MED27, MED30, MED4, MEF2A, MEF2B, MEF2C, MEF2D, MET, MFNG, MKNK1, MKNK2, MLKL, MLST8, MMP1, MMP2, MMP7, MMP9, MOB1A, MOB1B, MOS, MPL, MRAS, MRC1, MRC2, MS4A2, MSN, MTCP1, MTOR, MYB, MYC, MYD88, MYH10, MYH14, MYH6, MYH7, MYH9, MYL10, MYL11, MYL12A, MYL12B, MYL2, MYL5, MYL7, MYL9, MYLK, MYLK2, MYLK3, MYLK4, NCF1, NCF2, NCF4, NCK1, NCK2, NCKAP1, NCKAP1L, NCOA1, NCOA2, NCOA3, NCOA4, NCOR1, NCOR2, NCSTN, NEDD4, NF1, NF2, NFATC1, NFATC2, NFATC3, NFATC4, NFKB1, NFKB2, NFKBIA, NFKBIB, NFKBIE, NFYA, NFYB, NFYC, NGF, NGFR, NKD1, NKD2, NKX3-1, NLK, NLRP3, NOD1, NOD2, NOS1, NOS2, NOS3, NOTCH1, NOTCH2, NOTCH3, NOTCH4, NPAS2, NPPB, NPR1, NPY, NPY1R, NR1D1, NR1H3, NR4A1, NRAS, NRG1, NRG2, NRG3, NRG4, NSMAF, NTF3, NTF4, NTRK1, NTRK2, NTSR1, NUMB, NUMBL, OLR1, OPRD1, ORAI1, ORAI2, ORAI3, ORC1, ORC2, ORC3, ORC4, ORC5, ORC6, OSM, OSMR, OXTR, P2RY1, P2RY2, PAK1, PAK2, PAK3, PAK4, PAK5, PAK6, PALS1, PARD3, PARD6A, PARD6B, PARD6G, PATJ, PAX8, PCK1, PCK2, PCNA, PDCD1, PDE1A, PDE1B, PDE1C, PDE3A, PDE3B, PDE4A, PDE4B, PDE4C, PDE4D, PDGFA, PDGFB, PDGFC, PDGFD, PDGFRA, PDGFRB, PDPK1, PER1, PER2, PER3, PF4, PF4V1, PFKFB2, PFKP, PFN1, PFN2, PFN3, PFN4, PGAM5, PGF, PHKA1, PHKA2, PHKB, PHKG1, PHKG2, PHLPP1, PHLPP2, PIAS1, PIAS2, PIAS3, PIAS4, PIK3AP1, PIK3C3, PIK3CA, PIK3CB, PIK3CD, PIK3CG, PIK3R1, PIK3R2, PIK3R3, PIK3R5, PIKFYVE, PILRA, PIM1, PIP4K2A, PIP4K2B, PIP4K2C, PIP5K1A, PIP5K1B, PIP5K1C, PKMYT1, PKN1, PKN2, PKN3, PLA1A, PLA2G10, PLA2G12A, PLA2G12B, PLA2G1B, PLA2G2A, PLA2G2C, PLA2G2D, PLA2G2E, PLA2G2F, PLA2G3, PLA2G4A, PLA2G4B, PLA2G4C, PLA2G4D, PLA2G4E, PLA2G4F, PLA2G5, PLA2G6, PLA2R1, PLAAT3, PLCB1, PLCB2, PLCB3, PLCB4, PLCD1, PLCD3, PLCD4, PLCE1, PLCG1, PLCG2, PLCZ1, PLD1, PLD2, PLEKHO2, PLG, PLIN1, PLK1, PLK3, PLN, PLTP, PML, PORCN, POU2F3, PPARA, PPARD, PPARG, PPBP, PPIF, PPM1A, PPM1B, PPP1CA, PPP1CB, PPP1CC, PPP1R12A, PPP1R12B, PPP1R12C, PPP1R1B, PPP2CA, PPP2CB, PPP2R1A, PPP2R1B, PPP2R2A, PPP2R2B, PPP2R2C, PPP2R2D, PPP2R3A, PPP2R3B, PPP2R3C, PPP2R5A, PPP2R5B, PPP2R5C, PPP2R5D, PPP2R5E, PPP3CA, PPP3CB, PPP3CC, PPP3R1, PPP3R2, PPP5C, PREX1, PRICKLE1, PRICKLE2, PRKAA1, PRKAA2, PRKAB1, PRKAB2, PRKACA, PRKACB, PRKACG, PRKAG1, PRKAG2, PRKAG3, PRKCA, PRKCB, PRKCD, PRKCE, PRKCG, PRKCH, PRKCI, PRKCQ, PRKCZ, PRKD1, PRKD2, PRKD3, PRKDC, PRKG1, PRKG2, PRL, PRLR, PRSS1, PRSS2, PRSS3, PSEN1, PSEN2, PSENEN, PTAFR, PTCH1, PTCH2, PTCRA, PTEN, PTGER1, PTGER2, PTGER3, PTGER4, PTGFR, PTGS2, PTK2, PTK2B, PTMA, PTPN11, PTPN2, PTPN5, PTPN6, PTPN7, PTPRC, PTPRR, PTTG1, PTTG2, PXN, PYCARD, RAB23, RAB5A, RAB5B, RAB5C, RAB7A, RAC1, RAC2, RAC3, RAD21, RAF1, RALA, RALB, RALBP1, RALGDS, RAP1A, RAP1B, RAP1GAP, RAPGEF1, RAPGEF2, RAPGEF3, RAPGEF4, RAPGEF5, RAPGEF6, RARA, RASA1, RASA2, RASA3, RASA4, RASA4B, RASAL1, RASAL2, RASAL3, RASGRF1, RASGRF2, RASGRP1, RASGRP2, RASGRP3, RASGRP4, RASSF1, RASSF5, RASSF6, RB1, RBL1, RBL2, RBPJ, RBPJL, RBX1, RCAN1, RCAN2, RDX, REL, RELA, RELB, RELN, RET, RFNG, RFX5, RFXANK, RFXAP, RGL1, RGL2, RGS14, RGS2, RHEB, RHOA, RIGI, RIN1, RIPK1, RIPK2, RIPK3, ROCK1, ROCK2, RORA, RORB, RORC, RPS6, RPS6KA1, RPS6KA2, RPS6KA3, RPS6KA4, RPS6KA5, RPS6KA6, RPS6KB1, RPS6KB2, RPTOR, RRAS, RRAS2, RSAD2, RUNX1, RUNX1T1, RUVBL1, RXRA, RXRB, RXRG, RYR1, RYR2, RYR3, S1PR1, S1PR2, S1PR3, S1PR4, S1PR5, SAV1, SCD, SCD5, SCIN, SCP2, SCRIB, SENP2, SERPINE1, SERPING1, SFN, SFRP1, SFRP2, SFRP4, SFRP5, SGK1, SGK2, SGK3, SHC1, SHC2, SHC3, SHC4, SHH, SIAH1, SIN3A, SIPA1, SIPA1L1, SIPA1L2, SKAP1, SKP1, SKP2, SLC25A31, SLC25A4, SLC25A5, SLC25A6, SLC27A1, SLC27A4, SLC2A1, SLC8A1, SLC8A2, SLC8A3, SLC9A1, SMAD1, SMAD2, SMAD3, SMAD4, SMAD7, SMC1A, SMC1B, SMC3, SMO, SMPD2, SNAI2, SNW1, SOCS1, SOCS2, SOCS3, SOCS4, SOCS5, SOCS6, SOCS7, SORBS1, SOS1, SOS2, SOST, SOX17, SOX2, SOX9, SPHK1, SPHK2, SPI1, SPP1, SRC, SRF, SRPK1, SRSF1, SRSF2, SRSF3, SRSF4, SRSF5, SRSF6, SRSF7, SRSF8, SRSF9, SSH1, SSH2, SSH3, SSTR1, SSTR2, SSTR5, STAG1, STAG2, STAM, STAM2, STAT1, STAT2, STAT3, STAT4, STAT5A, STAT5B, STAT6, STIM1, STIM2, STK11, STK3, STK36, STK4, STMN1, SUCNR1, SUFU, SYK, SYNGAP1, TAB1, TAB2, TACR1, TACR2, TACR3, TBC1D4, TBK1, TBL1X, TBL1XR1, TBL1Y, TBX21, TBXA2R, TCF7, TCF7L1, TCF7L2, TCIRG1, TCL1A, TCL1B, TEAD1, TEAD2, TEAD3, TEAD4, TEC, TEK, TFDP1, TFDP2, TFG, TGFA, TGFB1, TGFB2, TGFB3, TGFBR1, TGFBR2, THBS1, THBS2, THBS3, THBS4, THEM4, THPO, THRA, THRB, TIAM1, TICAM1, TICAM2, TIRAP, TLN1, TLN2, TLR1, TLR2, TLR3, TLR4, TLR5, TLR6, TLR7, TLR9, TMSB4X, TMSB4Y, TNC, TNF, TNFRSF14, TNFRSF1A, TNFRSF1B, TNFRSF6B, TNFSF14, TNN, TNR, TNXB, TP53, TP53BP2, TP73, TPM3, TPR, TPTEP2-CSNK1E, TRADD, TRAF1, TRAF2, TRAF3, TRAF4, TRAF5, TRAF6, TRHR, TRIM25, TRPA1, TRPC6, TRPM8, TRPV1, TRPV2, TRPV4, TSC1, TSC2, TSHB, TSHR, TSLP, TTK, TYK2, UBC, UCP1, USP7, VANGL1, VANGL2, VASP, VAV1, VAV2, VAV3, VCL, VDAC1, VDAC2, VDAC3, VDR, VEGFA, VEGFB, VEGFC, VEGFD, VHL, VIPR2, VTN, VWF, WAS, WASF1, WASF2, WASL, WEE1, WEE2, WIF1, WNT1, WNT10A, WNT10B, WNT11, WNT16, WNT2, WNT2B, WNT3, WNT3A, WNT4, WNT5A, WNT5B, WNT6, WNT7A, WNT7B, WNT8A, WNT8B, WNT9A, WNT9B, WTIP, WWC1, WWTR1, XCL1, XCL2, XCR1, XIAP, YAP1, YWHAB, YWHAE, YWHAG, YWHAH, YWHAQ, YWHAZ, ZAP70, ZBTB16, ZBTB17, ZIC2

Column: Table3.xlsx-All_KEGG_Enriched-Gene
Caption: al., 2014 and Reactome (Croft et al., 2014) databases (Table 2 and Supplementary Table **3**)  The full results of pathway enrichment analysis of SHIDEG-PPIN modules by ClueGO  Click here for additional data file
Genes (28): ABL1, ACTB, ADCY1, ADCYAP1R1, ADORA1, ADRA1A, AKT2, ANGPT1, ANGPTL4, APC, ARHGEF4, BCAR1, BUB3, CBL, CCL11, CCL20, CD44, CIITA, CNTF, CUL1, F2RL1, FOXP3, GSK3B, IFIH1, IFIT1, IFNGR1, IL1A, RORA

Column: Table7.xlsx-Nodes-Label; Table6.xlsx-Sheet1-GENE_SYMBOL
Caption: the former experimentally confirmed DEGs identified in SHIDEGs were STAT1, STAT3, SOCS2, IRF1, IRF3, IRF**7**  Properties of refined SHIDEG-PPIN nodes and list of edges  Click here for additional data file
Genes (656): ABI1, ABL1, ABL2, ACTR3B, ADCY1, ADCY6, ADCY7, ADCY9, ADCYAP1, ADCYAP1R1, ADM, ADORA1, ADORA2B, ADORA3, ADRA1A, ADRA2A, ADRA2B, ADRB2, AGT, AGTR1, AKAP13, AKT2, AKT3, ANGPT1, ANGPT2, ANGPTL4, ANXA1, APAF1, APC, APC2, APLN, APOA4, AR, ARAF, ARAP2, AREG, ARHGAP11A, ARHGAP12, ARHGAP15, ARHGAP18, ARHGAP19, ARHGAP20, ARHGAP23, ARHGAP24, ARHGAP25, ARHGAP28, ARHGAP29, ARHGAP31, ARHGAP32, ARHGAP39, ARHGAP6, ARHGAP9, ARHGDIB, ARHGEF10L, ARHGEF17, ARHGEF18, ARHGEF3, ARHGEF37, ARHGEF4, ARHGEF6, ARHGEF7, ARHGEF9, ARTN, AURKA, AVPR1A, BBC3, BCAR1, BCL2L1, BIRC2, BIRC3, BIRC5, BNIP2, BRAF, BRK1, BTLA, BUB3, CALCA, CALCB, CALCR, CARM1, CASP8, CBL, CBLB, CCK, CCKAR, CCL11, CCL20, CCL22, CCL28, CCL3, CCL5, CCNB1, CCNC, CCND3, CCR1, CCR10, CCR2, CCR5, CD19, CD22, CD24, CD27, CD274, CD28, CD37, CD3D, CD4, CD44, CD5, CD69, CD72, CD83, CD84, CD8A, CDC25A, CDC37, CDC42EP4, CDC6, CDCA7, CDH1, CDH17, CENPI, CENPO, CENPW, CEP128, CEP43, CEP55, CEP76, CETN2, CFLAR, CHD9, CHN2, CHUK, CIITA, CITED2, CKS2, CMPK2, CNKSR3, CNR1, CNTF, CNTFR, CRADD, CREB1, CREB3L1, CREB3L2, CREM, CRH, CRK, CRKL, CRTC1, CSF2RA, CSF2RB, CSF3R, CTNNB1, CUL1, CX3CL1, CX3CR1, CXCL1, CXCL10, CXCL12, CXCL16, CXCL2, CXCL5, CXCR4, CXCR5, CXXC4, CYSLTR1, DAPP1, DCUN1D4, DEPDC1, DEPDC1B, DKK1, DLL1, DNAJB1, DOK2, DOK4, DRD5, DUSP1, DYNC1I2, E2F1, EDN1, EDN2, EDN3, EDNRA, EEF2K, EFNA1, EFNA3, EFNA4, EGFR, EGR2, EIF4EBP1, EIF4EBP3, ELK1, EP300, EPSTI1, ESR2, ESRRA, ESRRB, ESRRG, ETS1, ETS2, F11R, F13A1, F2R, F2RL1, F2RL2, FASLG, FAXC, FBXL14, FBXL18, FBXL5, FBXL7, FBXO25, FBXO31, FBXO4, FBXO44, FBXO9, FBXW11, FBXW5, FBXW7, FBXW8, FGD1, FGF1, FGF13, FGF4, FGF5, FGF7, FJX1, FN1, FOXO1, FOXO3, FOXP3, FRAT2, FRS2, FRS3, FZD1, FZD2, FZD4, FZD5, FZD6, FZD7, FZD8, FZD9, GAB1, GAB2, GADD45B, GALR1, GAS2L3, GAS6, GBP2, GBP3, GBP4, GBP7, GCG, GDI1, GFRA1, GFRA2, GHRL, GIMAP7, GLP2R, GMIP, GNA13, GNA14, GNA15, GNAI2, GNAQ, GNG2, GNG4, GPR132, GPR17, GPR18, GPR68, GRAP2, GRB2, GRK5, GRM1, GRM3, GRM8, GRPR, GSK3B, HAUS2, HAVCR2, HBEGF, HCAR2, HCRTR2, HELZ2, HERC6, HEY1, HEYL, HLF, HMGB2, HNF4A, HNF4G, HRH2, HRH3, HSP90AA1, HSP90AB1, HSP90B1, HSPB1, HSPB6, HTR1A, HTR1D, HTR2B, HTR2C, HTR4, HTR5A, HTR7, ID2, IFI44, IFIH1, IFIT1, IFIT2, IFIT3, IFNAR1, IFNAR2, IFNB1, IFNGR1, IGF1, IKBKB, IL10RA, IL11, IL13, IL13RA1, IL15RA, IL17F, IL17RA, IL18RAP, IL1A, IL1B, IL1R1, IL1RAP, IL21, IL21R, IL22RA1, IL22RA2, IL23A, IL27RA, IL2RA, IL2RG, IL3, IL36G, IL4R, IL6, IL6R, IL6ST, IL7R, IRAK1, IRAK2, IRF1, IRF2, IRF3, IRF4, IRF7, IRS1, IRS4, ITGB3BP, ITK, ITM2B, ITSN1, IVL, JAG1, JAK2, JUN, JUNB, JUP, KIF20A, KIF2A, KIT, KRAS, KSR1, KSR2, LAIR1, LAPTM5, LCP2, LEF1, LGALS9, LIFR, LIN52, LPAR1, LPAR2, LPAR4, LRP6, LTF, MAFG, MAFK, MALT1, MAML1, MAML2, MAP2K1, MAP2K3, MAP2K7, MAP3K7, MAPK1, MAPK10, MAPK14, MAPK9, MAPKAPK2, MC4R, MCL1, MED12L, MED13, MED14, MED15, MED17, MED20, MED22, MED27, MED4, MED9, MLST8, MMP13, MS4A2, MTFR2, MX1, MX2, MYD88, MYO1C, MYO9A, MYOCD, NCAM1, NCAPG, NCK2, NCOA2, NCOA6, NCOR1, NEDD9, NFATC4, NFKB1, NFKB2, NMB, NMUR2, NOTCH1, NOX1, NOX4, NPBWR1, NPY, NPY1R, NPY5R, NR2C2, NR2C2AP, NR2E1, NR3C1, NR3C2, NR4A2, NR5A1, NR5A2, NRAS, NRBF2, NRBP1, NRIP1, NTSR1, OAS3, OASL, OCRL, OLR1, OPHN1, OPRD1, OPRK1, OPRM1, OXGR1, OXTR, P2RY1, P2RY10, P2RY12, P2RY13, P2RY2, P2RY4, P2RY6, PCK1, PDGFA, PDGFRB, PDYN, PELI3, PGF, PGR, PIK3CA, PIK3CB, PIK3CG, PIK3R1, PIK3R2, PIK3R3, PIK3R5, PILRA, PLAU, PNOC, POC1A, PRC1, PRKACA, PRKCQ, PROKR2, PRR5, PRR5L, PRUNE2, PTEN, PTGDR, PTGDR2, PTGER4, PTGES, PTGFR, PTGIR, PTH2R, PTHLH, PTPN20, PTPN7, PTPRC, PTPRR, PYGO2, PYY, RAF1, RAG1, RAG2, RALBP1, RALGPS2, RARA, RARB, RARG, RASGRF2, RB1, RBL1, RBL2, RBPJ, RBPJL, RET, RGS14, RGS18, RGS2, RGS20, RGS4, RGS6, RGS7, RGS9BP, RHBDD1, RHOA, RHOB, RHOBTB1, RHOJ, RHOQ, RHOT2, RHOU, RICTOR, RNASE6, RNF7, ROCK2, ROR1, RORA, RORB, RORC, RPS6KA1, RPS6KB1, RPTOR, RSAD2, RTP4, RXRG, S1PR1, SAA2, SARM1, SDCCAG8, SELL, SEMA4D, SERPINE1, SFRP1, SFRP2, SFRP5, SH2B1, SH2B2, SH2B3, SH2D2A, SHB, SHD, SHISA5, SIGLEC1, SKP2, SLFN5, SMC2, SMG1, SNAI1, SNCA, SNX24, SOCS1, SOCS2, SOCS3, SOCS5, SOCS7, SOS1, SP100, SPN, SPRY1, SPRY4, SRF, SSTR1, STAG1, STARD13, STARD8, STAT1, STAT2, STAT3, STAT5B, SYDE1, SYDE2, SYK, TACR1, TACR2, TACR3, TBL1XR1, TBX21, TCF7L2, TFDP2, TGFA, TGFB2, TGFB3, TGFBI, THRB, TLR4, TMEM198, TNFRSF13C, TNFSF10, TNFSF11, TNFSF18, TOB2, TOR3A, TRAF3, TRAF6, TRAIP, TRHR, TRIP10, TSC1, TSC2, TSHR, TTI1, UBA3, UCN2, USP18, VDR, VEGFA, VEGFB, VIP, VIPR2, WAS, WASF2, WASL, WIPF2, WIPF3, WNT1, WNT10A, WNT11, WNT3, WNT3A, WNT4, WNT5A, WNT5B, WNT7A, WNT8B, WNT9B, XAF1, ZEB1, ZEB2

Column: fmicb-07-01688.nxml--Gene_symbol
Caption: By reviewing the significantly enriched pathways, all KEGG pathways (N = 47; Supplementary Table **3**)  Details of the main sink and source nodes along with high betweenness centrality values in the whole RISNCCL11CCL20CCL22CCL28CCL3CCL5CD28CDC37CNTFCX3CL1CXCL1CXCL10CXCL12CXCL16CXCL2CXCL5DLL1HSP90AA1HSP90AB1HSP90B1IL11IL3JAG1LPAR1LPAR2LPAR4MAML1MAML2ANGPTL4BCL2L1IL17FMCL1PCK1IL21IFNB1EP300TLR4IL6MYD88NFKB1STAT3TRAF6F2RCASP8GNAI2RBL1TFDP2STAT1AKT2AKT3JUNFASLGIRF7ADCY6ADCY1ADCY7ADCY9IRF3JAK2
Genes (59): ADCY1, ADCY6, ADCY7, ADCY9, AKT2, AKT3, ANGPTL4, BCL2L1, CASP8, CCL11, CCL20, CCL22, CCL28, CCL3, CCL5, CD28, CDC37, CNTF, CX3CL1, CXCL1, CXCL10, CXCL12, CXCL16, CXCL2, CXCL5, DLL1, EP300, F2R, FASLG, GNAI2, HSP90AA1, HSP90AB1, HSP90B1, IFNB1, IL11, IL17F, IL21, IL3, IL6, IRF3, IRF7, JAG1, JAK2, JUN, LPAR1, LPAR2, LPAR4, MAML1, MAML2, MCL1, MYD88, NFKB1, PCK1, RBL1, STAT1, STAT3, TFDP2, TLR4, TRAF6
